Paper: PMC5587228
Gene lists read by software from the paper's tables and supplementary files (Rummagene). Names were converted to human gene symbols, whatever the organism studied; row order is not kept.

Column: pone.0182467.s002.xls-Gene_Table-Unnamed_3; pone.0182467.s002.xls-Average_Ct-Unnamed_1; pone.0182467.s002.xls-Average_Delta_Ct-Unnamed_1; pone.0182467.s002.xls-2_-Avg_Delta_Ct-Unnamed_1; pone.0182467.s002.xls-Fold_Change-Unnamed_1; and 1 more
Caption: metformin, we analyzed RNA extracted from the liver tissues using PCR array (Fig 3, **S2 dataset**)  Fold changes of 84 key genes related to fatty liver and hepatic insulin resistance.(XLS)  Click here for additional data file
Genes (89): ABCA1 ACACA ACADL ACLY ACOX1 ACSL5 ACSM3 ACTB ADIPOR1 ADIPOR2 AKT1 APOA1 APOB APOC3 APOE ATP5F1C B2M CASP3 CD36 CEBPB CNBP CPT1A CPT2 CYP2E1 CYP7A1 DGAT2 FABP1 FABP3 FABP5 FAS FASN FOXA2 FOXO1 G6PC1 G6PD GAPDH GCK GK GSK3B HMGCR HNF4A HPRT1 IFNG IGF1 IGFBP1 IL10 IL1B IL6 INSR IRS1 LDLR LEPR LPL MAPK1 MAPK8 MLXIPL MTOR NDUFB6 NFKB1 NR1H2 NR1H3 NR1H4 PCK2 PDK4 PIK3CA PIK3R1 PKLR PNPLA3 PPA1 PPARA PPARG PPARGC1A PRKAA1 PTPN1 RBP4 RPLP0 RXRA SCD SERPINE1 SLC27A5 SLC2A1 SLC2A2 SLC2A4 SOCS3 SREBF1 SREBF2 STAT3 TNF XBP1
